Paper: PMC9519151
Gene lists read by software from the paper's tables and supplementary files (Rummagene). Names were converted to human gene symbols, whatever the organism studied; row order is not kept.

Column: elife-78945-supp2.xlsx-Sheet1-Human_genes_higher_in_TIM
Caption: 218 were higher in TIM, with a p-adjusted value lower than 0.05 (Figure 4G, **Supplementary file 2**)  Differential expression of human genes between WIM and TIM
Genes (47): ADAM19 AFF3 ANGPTL1 BGN BMAL1 C1QTNF3 COL1A1 CPXM1 CRABP2 CREB3L1 CTHRC1 DDIT4 DEPP1 DPT ELN FGD5 FMOD GDPD5 ID1 IFIT2 IFIT3 ITGBL1 LSM7 MFAP2 MMP14 NES NFIL3 NME1-NME2 NTRK3 P3H3 PCOLCE PRPH2 PYCR1 RCOR2 RGS3 RHOBTB1 SEPTIN6 SLC7A8 SMOC2 SNCG SPARCL1 TAGLN THBS4 TNC TNNT3 TRIL ZBTB16

Column: elife-78945-supp2.xlsx-Sheet1-Human_genes_higher_in_WIM
Caption: 218 were higher in TIM, with a p-adjusted value lower than 0.05 (Figure 4G, **Supplementary file 2**)  Differential expression of human genes between WIM and TIM
Genes (48): ABCA5 ACVR1C ATG9B C1GALT1 C2orf69 CAMKK1 CASD1 CEPT1 CPEB2 CYGB CYP4F22 DTWD1 ETFRF1 ETNK1 FOXN2 GNG10 GUF1 HIGD1A HLF HMGCR HYCC2 ID1 ID4 IER3IP1 LBHD1 MBNL3 MSMO1 NUDT7 PER2 PER3 PHIP PPL PPP1R3B RNF125 SCAI SCAMP1 SCOC SLC16A7 SLC25A36 SLC35A3 STARD4 TMED7 TMEM106B TTLL7 UBE2W UHMK1 ZBTB41 ZNF117

Column: elife-78945-supp4.xlsx-Sheet1-Higher_in_thermogenic_cells_and_TIM
Caption: implantation, 21 remained more highly expressed in TIM compared to WIM after 8 weeks (**Supplementary file 4**)  Genes differentially expressed between non-thermogenic and thermogenic adipocytes that are maintained differentially expressed in WIM and TIM
Genes (22): ADAM19 CACNA1G COL12A1 CRABP2 DCHS1 DDIT4 DENND2A ELN ENC1 FER1L6 GPX7 IGF2 MMP14 MRC2 NDRG2 NES PLEKHG5 SLC7A8 SSC5D TGFB3 TNC TRIL

Column: elife-78945-supp4.xlsx-Sheet1-Higher_in_non-thermogenic_cells_and_WIM
Genes (29): ACHE ACVR1C ADH1B ANK3 APOE CALCRL CITED2 FAM47E FAM47E-STBD1 GHR GPAM HK2 HLF IL6ST KIAA0408 KIF21A KLB LBHD1 LRRC8B LRRC8C MAOA OSBPL8 RGMB RNF125 SLC2A4 THBD TMT1A TRHDE ZNF117

Column: elife-78945-supp3.xlsx-Cells-Higher_in_thermogenic_adipocytes_prior_to_implantation
Caption: 729 more highly expressed in non-thermogenic adipocytes (>twofold, p- adjusted values <0.05; Figure 5A, **Supplementary file 3**)  Top 50 genes differentially expressed between non-thermogenic and thermogenic adipocytes prior to implantation
Genes (49): ABTB3 ADCY4 ADGRB3 AS3MT ASB4 ASPG ATP2B2 C2CD4A C3AR1 CACNG7 CCDC177 CCNJL CD86 CLEC2L COL14A1 CST2 CYSLTR2 DLK1 DLX5 DNASE1L3 DYSF FGF10 FNDC1 FZD10 GARIN5B GPR84 HPD HUNK KLRC2 KLRC3 LGSN LRP1B MMP1 MSI1 MTUS2 OGDHL PCSK2 PCYT1B PDE10A PTPN5 PTPRN SEMA6B SERTM1 SPINK6 SYT6 TMEM190 TNFSF11 VANGL2 VMO1

Column: elife-78945-supp3.xlsx-Cells-Higher_in_non-thermogenic_adipocytes_prior_to_implantation
Genes (45): ACHE ANKRD1 APOC1 AZGP1 BIRC3 C6 C8orf34 CCR1 CD14 CLCA2 CLEC3B DCSTAMP FABP7 FCGR3A FCRLA FOSB HPR ITIH1 KIAA0040 KRT19 KRT33B KRT34 KRTAP2-3 KY LTF MARCO MYEOV MYO18B NLRP10 NMUR1 NTSR2 PFKFB1 PKD1L2 PKD2L1 PRKAG3 PSG1 RELN S100B SERPINB2 SLC14A1 STUM TF TM4SF4 TRIML2 XIRP1
